Paper: PMC6151775
Source: Rummagene, which extracts columns of genes from supplementary tables. Genes are given as human symbols even where the study used another organism, and not in the table's order.

Column: molecules-22-01617.nxml--Target_Gene
Caption: compounds. The information of 21 potential hepatoprotective targets in Wuweizi can be found in **Table 1**  Forty-four protein targets related with viral hepatitis, fatty liver, liver fibrosis, cirrhosis, and liver cancerHLA-DRB1IFNL3HLA-DRB5IL6NAT2STAT3CYP2C9CYP2D6CYP3AITPAUGT1A1UGT1A3CYP2E1HSPA1LCYP2C19PEMTPNPLA3AKT1CYP2B6CYP1B1MMP2PPARαNFKBIAAHSA1NQO1HMOX1ICAM-1MAPK1PRKCBACTA2SPZ1COL1A1BCL2CCND1RKIPHERC5CDKN1AmTOREIF6CASP3COL7A1COL3A1HSP 25TGFB1TIMP1SOD1RELAPCNAXBP-1AMPK
Genes (46): ACTA2, AHSA1, AKT1, BCL2, CASP3, CCND1, CDKN1A, COL1A1, COL3A1, COL7A1, CYP1B1, CYP2B6, CYP2C19, CYP2C9, CYP2D6, CYP2E1, CYP3A4, EIF6, HERC5, HLA-DRB1, HLA-DRB5, HMOX1, HSPA1L, ICAM1, IFNL3, IL6, ITPA, MAPK1, MMP2, NAT2, NFKBIA, NQO1, PCNA, PEBP1, PEMT, PNPLA3, PRKCB, RELA, SOD1, SPZ1, STAT3, TGFB1, TIMP1, UGT1A1, UGT1A3, XBP1
